Paper: PMC9719844
Source: Rummagene, which extracts columns of genes from supplementary tables. Genes are given as human symbols even where the study used another organism, and not in the table's order.

Column: mmc2.xlsx-Table-Unnamed_2
Caption: the almost completely separated groups of LCS and recovered patients (Figures 1B, S1 and **Table S1**)  Table S1. Student's t-test statistics between long COVID-19 and recovered, long COVID-19 and healthy as well as recovered and healthy are shown, related to Figure 1For each identified protein, log2 label-free quantification (LFQ) intensities, numbers of identified peptides, numbers of identified unique peptides as well as the sequence coverage are listed
Genes (202): C1QC C4BPA F7 PROCR C1QB MST1 LPA CASP14 IGFBP6 C9 KNG1 CFH SELENOP APOB IGFALS F10 CLU RNASE4 MED12 FERMT3 PROC C7 SERPIND1 ATRN CPN1 SERPINF1 SERPINA6 IGL C1QA FLNA TUBB1 LUM F2 LYZ HRG SAA4 FN1 C5 APOH A2M ACTG1 SERPINA7 CAT FCN2 ECM1 TUBA1B SERPING1 HBA1 APOA4 CST3 ITIH4 F5 MTOR ACTA1 VWF CPB2 LBP C8G IGLL1 SERPINB12 ORM2 BCHE GAPDH ADIPOQ APOC4 S100A8 ITIH2 ANG APOL1 ITIH3 SERPINC1 QSOX1 APOA2 HLA-A APOA1 UBC TGFBI C3 F13B DCD CFI APOD FCN3 EFEMP1 C1R USP8 DSC1 TLN1 CD44 SERPINA3 C8B CFHR2 APCS ITGA2B SERPINA1 FBLN1 C4B C8A SERPINA5 AGT JUP CRTAC1 FETUB ACTN1 F12 GC SERPINA4 HABP2 PZP CPN2 HBB APOM PIP HGFAC LRG1 PLTP MED14 FGB APOC1 ANXA2 F11 GPLD1 IGF2 SELL AHSG MYH9 S100A9 CD5L C2 LCAT CD14 AMBP TF KLKB1 A1BG PFN1 F9 JCHAIN PON1 PTGDS HPR AZGP1 TTR PLG LHX2 ALDOA BLTP2 C4A IGLL5 FGA TAGLN2 TUBB AFM CCDC89 CFB CP TNXB LAMP2 SAA1 C1RL C1S GPX3 FGG VTN CFD PRG4 C6 PGLYRP2 BTD ORM1 HPX DSP CDC5L CFHR1 DSG1 KIF20B LGALS3BP F13A1 SHBG VASN RBM25 COMP SLC4A1 HBD VCL RBP4 CA1 APOE IGFBP3 TGM3 MASP1 SERPINF2 SERPINA10 APOC3 FCGBP PROS1 ITIH1 HP GSN ACTB CALML5 CNDP1
